Paper: PMC4203003 (part 2 of 3)
Source: Rummagene, which extracts columns of genes from supplementary tables. Genes are given as human symbols even where the study used another organism, and not in the table's order.

Column: tp201470x1.xls-STable8-Unnamed_3
Caption: Click here for additional data file
Genes (2348): ANKRD13A, GLT8D2, TNFRSF19, C14orf39, PHRF1, INKA2, RNF150, ATP9B, CLYBL, CHST14, AGPAT4, LRRFIP1, IRS2, CARD11, PPP2CA, CPLX4, WFDC11, EEF2, F11, TMEM74, RHOD, SLC2A8, LAMP1, RNF2, FGF18, RNF144A, ADGB, CCDC63, GALNT18, APOB, FBXL17, ACAP3, USP11, MYH4, MEFV, CCDC177, TMEM200C, BEST2, TRMT61A, FAP, SETD2, PLEKHG1, GPR65, SLC12A8, PIGM, TWF2, TBC1D21, GALR3, CCDC27, TBCB, IL17D, FILIP1, ARGFX, COL5A3, PTPRN, IGSF9B, PRRC2B, GALNS, SLC45A4, NPRL2, ABCA3, PLCH2, GRB10, GMNN, MICAL3, CACNA2D3, TRIM26, COL22A1, FGD1, SIGLEC15, SRRM4, OR2B11, RCVRN, DIPK1B, ECI1, NEURL1B, MEGF8, SLIT1, LBX2, NAP1L2, LHFPL2, GNG12, TEKT4, KANK4, BICDL2, ADRA1D, CCDC83, MAPK11, IQSEC3, TMPRSS6, QSOX2, ETS2, MED26, ASAP1, UBXN10, DAGLA, QPRT, ANKRD23, SAFB2, DLG5, CDC42BPG, TMEM72, IGF2BP3, WRAP73, ASCC2, TSPAN11, TUBGCP6, IL13RA2, PLEKHA6, OLFM1, PSMD8, TLCD3B, LAMA1, SARM1, RBFA, CLIP3, STIM1, MSX2, TMED1, CTPS1, C1orf159, RDH12, INTS1, CAMTA1, BFAR, CLDN15, CDC37, FOSL2, TRRAP, NDUFS4, SFRP1, TMEM145, CACNA1E, NOL9, CPEB4, ITPKB, CX3CL1, USP36, COPS4, ZNF592, USP12, COBL, DVL1, FAM110C, ACVR2B, KIAA1549L, GRIK3, ZNF311, SPATA33, ENTREP2, PLEKHM2, GEMIN5, MT1M, MEF2D, CRB2, TBC1D12, AP4E1, RGS5, DHH, SFMBT2, GRIN2B, HEG1, FBXO36, RGS10, PLXNC1, ADGRB2, CCDC57, HBEGF, XYLT1, GALNT14, EAF1, RPS15, MGAT4C, CREB3L2, SPAG5, VARS1, TAS2R40, HADHB, RAB3A, ADRA2C, ZMIZ1, LMTK1, ADGRL4, RALGPS1, NCS1, R3HDM1, SAXO5, LGI1, DDAH1, VSIG2, ACER1, CARD10, SLC6A18, LPIN1, LINGO1, DOT1L, ZNF783, PREX1, ENOX1, NAGPA, GPR61, DTX4, TLCD3A, CEP350, PROP1, C14orf180, THSD4, TM9SF4, GCNT2, RNF168, SDHAF1, F13A1, SLC2A4RG, SNTB1, OR5B21, GRID2, SYT10, ABHD8, ABR, SHISA9, SLC4A5, OPN3, SORCS2, ADCY7, ZNRF2, EPN3, KIF26B, UCP3, TECR, CASKIN1, SEC16A, OSBP2, CRISPLD2, KCNB2, KCTD1, PRXL2C, B4GALNT3, ALCAM, CLMN, CPNE5, GET4, THBS4, EXOC3L4, SPTLC2, THNSL2, TRIM46, RBM20, AOAH, LZTFL1, ALDH1L1, SLC4A2, WDR86, MYO10, ITPKA, USP31, AP1G2, CLINT1, C11orf87, SLC22A8, TMEM132B, IL22, PAXX, EFHC2, DAB2IP, TRAPPC12, DYNLL2, RSPH14, CACHD1, MEIS1, CCDC85A, VANGL2, NLGN2, SLC9D1, ACOT7, FBXL7, DUSP2, SPINDOC, JPH2, TACSTD2, KRTAP27-1, GMPR, ABRA, SACS, ZNF470, VPS33B, CPLX2, SGTA, FAT3, SHH, ZSCAN22, BTBD19, YWHAG, GRIN3B, CES3, PRMT7, PDZK1IP1, TENM4, RAB11FIP3, B9D1, CXCL3, PEAK1, RGS6, ABHD16A, SEC14L5, BAHCC1, EXD2, VASH1, RBM47, DNAH11, SOX1, TMEM244, KCNN4, SYT13, ARHGAP22, FTO, TPPP, NRP1, TECPR2, LRMDA, USP29, HCN4, PCNX3, DAND5, SDK2, TRABD, AHRR, SIX5, LMO4, VIPR1, DUSP16, ADCY5, NDUFB8, TFAP2E, SIX1, ADAMTS17, CLIC6, PCNT, PPP1R13B, PDE7B, IQCH, ABCB7, PPP2R1A, STING1, KCNH3, PCDHB6, HEXA, FAM193A, SYNPO, TRIT1, POGLUT3, STK10, ZBTB42, CACNB3, ELFN2, NDUFAF8, PRRT3, SPAG16, OTULIN, SV2A, GRM3, JTB, MS4A10, GOLIM4, C14orf132, GPSM2, SFXN3, HPF1, HRK, ITPR2, MTG1, STK11, DNAJC11, PDSS1, LHFPL5, LBP, CFAP74, CEP104, ALB, TRDN, ERGIC1, RNF175, UBTD1, USP22, KNDC1, S100A8, IL2RA, C9orf50, PNLDC1, GCNT3, MMS19, RIN1, RPS6KL1, PGD, SH3RF3, RNF11, LTBP4, SAMD12, RAB40B, POMK, SIM1, ADCY3, DDX56, SPEN, SHANK3, ADCY2, PIANP, ARHGDIA, SYT8, KRT26, FAM171A2, EMILIN2, ANKMY2, BMPER, MYO1D, CNIH2, TGIF2, WHR1, PGAM2, PRAM1, CERS6, HOXA5, AAK1, CHRNB2, RTN4R, SGK2, ARHGAP10, CFAP65, ADGRD1, MARK1, CCDC97, INO80E, HS3ST5, PIK3R2, TUBGCP2, SOX15, KCNJ4, RFX4, TMEM9, SPTBN4, FAM199X, AVIL, CEP57L1, SLC17A6, VMP1, SERGEF, KIF5A, SZT2, BICRA, BSN, TESK2, RPL3L, FLT3, CYP46A1, MAP1LC3B2, PEX11G, PCGF3, SETD5, GRAMD1B, SPTBN2, GPR26, STOX2, JAKMIP3, CNTNAP2, MARCHF11, GLS2, MRC2, TRIM66, DMRT3, CDK4, FBN3, SETD1B, HRH1, SASH1, OBSCN, GPR68, DUSP1, NPTX2, FRMD5, MSGN1, GEMIN4, PPP1R10, RASAL3, MALSU1, POLM, LIPC, KLF11, CORO6, LRIG1, ABI2, DHCR24, LHFPL6, EPHB6, AREL1, CPSF1, KHDC1, OR51A2, BAIAP2L1, MAPK4, GNB2, SLC2A4, HLA-E, SCGB2B2, PRRT1, CAD, OXLD1, SLC16A5, NELL2, MRM1, MBD3, PIM3, TGFBI, TLN2, POU2F3, UCN3, FBXO46, LUZP2, CHRD, UNC13C, EFEMP2, RBP1, TMEM114, MAS1L, WDR48, SLC34A1, CSMD1, ANO8, EFNB2, GPATCH1, VAX1, TBKBP1, PNMA3, ACTR1B, LARP4B, PIEZO2, GPR39, ZSWIM6, CCNP, DMTN, RIMBP2, KIF5C, DENND3, PANX1, CIAO3, DHRS3, ANO7, LRP1B, FRRS1L, LMTK2, UNC5C, THG1L, DPF3, REM2, TCF7L1, ESX1, ALDOC, KCNG2, MAP6D1, IQGAP3, KCTD18, DUSP29, SPON1, PPP1R3A, NISCH, SEMA4F, OR6K3, PELI2, MXRA8, ELOC, POR, HID1, THOP1, COL4A2, P3H3, TIAM2, CFAP107, RTP1, USP19, AGBL4, HRH2, PLA2G2E, SYMPK, CDC42EP1, SLX4, CCDC40, DHRS7C, NOCT, AMOTL2, EXOC4, PRDM11, FAM110B, ANP32A, UNKL, CYGB, OLFML2A, LHX2, HSPG2, EGFL8, EHD1, DPY19L1, RAB4B, SDK1, ZZEF1, ARID5B, CELSR2, SRPRB, SEMA4C, ZNF446, BBOX1, KMT5A, SIPA1L2, ANO2, ZNF396, HAPLN2, DNAAF8, TIMM10, SMYD5, PDGFRA, SYCP3, GLIS1, ADGRL3, MMEL1, METTL24, DHX37, YARS2, TENM2, GALNT2, EEF1A2, ASPHD1, SLC10A5, PDE1B, PCGF2, POLR1A, UQCC2, PDIA6, CALM3, MFSD11, SLC8A2, WDR73, PBX4, SLC6A17, VGLL4, TASL, CAMSAP1, KLHL26, ADAMTS19, FYN, LRRN4CL, KLHL23, XXYLT1, SLX9, CENPW, CDK15, ANKRD24, OR6C65, MICAL2, C22orf15, CFTR, DOCK2, TRIM65, FAM78B, SERPINB9, DHRS11, CIMIP5, TRPV6, EHBP1L1, PRICKLE3, MEGF6, UBASH3B, CFDP1, DDIT4L, PSCA, DAB1, OGFOD2, IGF1R, MAGI2, ASPSCR1, SLC38A12, LMX1A, EML6, TSNARE1, ARHGEF16, MLIP, FOXO1, JCAD, PGAP6, MAN1A1, PPARGC1A, MAPK6, FNBP1, CACNA1B, DIRAS1, ENGASE, PLXDC2, FBRS, SRGAP1, RASSF3, UPF1, OLFML2B, EFNB1, PRKD3, PRMT2IP, CDH13, DNMBP, POU2AF2, PRMT8, UGGT2, SNPH, NRXN3, FAM107B, CISD1, PIEZO1, LMAN1L, LSP1, RESP18, KRTAP1-5, SCAMP1, ERCC6, FAM241A, TREH, NAPA, CALCB, STAMBPL1, SH3GL2, PRTN3, DLK1, UCHL1, RBL2, PREP, MIDEAS, ABTB3, HK3, SEMA6B, PHGDH, MAP1S, CCDC88C, STXBP3, PTDSS1, FCGBP, MYO16, ELL, MMP17, ABLIM3, PADI4, SYNGAP1, SHANK2, GRHPR, SUN2, SH3TC2, ACSF2, ITGA8, HECW2, GZMA, LY86, MAFK, BHLHA15, MSX1, LGR5, FBRSL1, SEMA3A, MSC, SPEG, DGKQ, VPS53, FGF12, MST1R, PENK, UVSSA, LY6D, INTS11, SH3BP5L, CDK2AP1, CHRM1, TMEM179B, KCNN1, ZNF358, BICC1, COL9A3, SFTPD, CA5A, RNF166, HK2, DNAJB1, EHD3, RHPN1, SORL1, SS18L2, ADISSP, RNF126, RER1, TNFSF8, GLYR1, DNAJC16, AGPAT5, DCBLD1, FAM219A, EPHA2, KLHL29, MCM2, CLDN6, CHD5, FNDC7, SKI, CNGB1, TNKS2, LAMA5, PLEKHG4B, GIPC2, RSPH3, OGFR, PIGZ, KCNB1, SRRM3, TSPAN18, TBX15, HEPACAM2, PHACTR1, VDAC2, ATP8B1, WDR20, HSBP1, DGKI, SRD5A2, ATN1, CCDC60, CYP2W1, EGF, PDIA2, VWF, EFR3A, PIK3CD, CBS, OR8B12, CAP2, TEX29, COLGALT2, CYRIB, TOR3A, SPMIP3, TMEM151B, PABPN1, CIMAP1D, ARHGAP18, NKAIN1, ARHGEF3, PPP1R16B, LMX1B, LYSMD4, SERP2, PLPPR3, FSTL1, NBEA, OR5I1, AGPAT3, CARM1, CCDC17, SHF, RHOBTB2, JMJD8, SMC5, ARHGEF10, PCDH18, MDGA2, TPCN2, EXPH5, DLGAP4, PTPRJ, FAM81B, SHC4, BSCL2, BTBD2, HDAC2, HIP1, CHCT1, CLPTM1, ZIC5, WFDC6, OR7G2, BGLAP, ADORA2A, FBXL16, THRA, TRAM2, ADIG, PIP4K2B, LETM1, CHPF, ARHGAP44, MAML2, DOCK11, PAF1, SP6, USP24, RNPEP, ZNF574, TLR5, PROSER2, CACNA2D4, ANKLE2, MYOM3, PARP1, CRTAC1, OXNAD1, OAT, SH3PXD2B, MAP3K12, GPR153, LRRC66, ZBTB49, NGEF, PGS1, ZBTB38, VPS18, ATAD3C, C1QL3, FRY, TXNRD2, EPS8L1, ILKAP, ANXA4, ZNF19, LYRM9, DCTN2, KCNS2, OCEL1, CD19, NEUROG1, PDZRN3, XKR6, DES, BTNL2, MLST8, KCNQ3, SLC20A2, SNTG1, AMIGO1, COX8A, FMNL2, CLIC1, GPSM1, FRMD4A, B4GALNT1, KMT2A, ERN1, LRRC4B, IFT140, CRAMP1, EFCAB8, NPPB, NUP214, R3HCC1L, MLEC, ZNF609, SCN8A, ZSWIM4, FUT1, PPP1R2, YJEFN3, CIB4, PADI1, RIMS3, UST, DEAF1, TSBP1, TSPAN8, TEDC2, GGCT, TNXB, FHAD1, MORN1, ST6GALNAC6, SGMS1, NOPCHAP1, TOPAZ1, CHST2, WIPF2, MBOAT4, ADAMTS3, CDC42BPB, MAN1C1, FEZ1, GPR83, ECE1, PTPN23, CTNND2, SPRR1B, SLC8A1, RASA3, AZU1, TP53AIP1, HMGA2, SOX5, NOS3, LASP1, TLN1, XPO6, SEMA3E, RUNX1T1, LYPD6B, EP300, RBM24, VTI1A, PIK3R1, SFSWAP, GADD45B, TSR3, ERI3, SETD1A, PKNOX2, AFDN, NRROS, ARID3A, CAMK2N1, COX19, FOXJ2, INHBE, CCK, C1QTNF7, IRX5, IFNA14, MUC6, MEX3D, UNC5D, EMILIN1, CIITA, PLIN5, DYNC2I1, OR5D14, NHLH1, MLLT1, RGS7BP, KCNK9, PPM1F, NPY1R, SEPTIN11, TANGO2, BEND3, CCL2, MTA1, ZDHHC2, GLI3, ADPRHL1, PHGR1, LRP5, GBGT1, CELSR1, TMEM131, EBF1, BSX, PDLIM1, JSRP1, RCL1, CLEC3A, ZFYVE28, SEMA5A, NXPH1, GIPR, TRMT44, ZFR2, KIF21A, LAG3, KMT2C, KCNK1, COL19A1, NADK, VWC2L, OPA3, PISD, DOC2B, AMBN, SERTM1, NBAS, PEX6, PLXNB2, SMAD4, DSCAM, C2CD4B, DAPK3, PFDN1, GRIP1, SYNDIG1L, FMNL1, GALNT17, EPAS1, ALDOA, TIMP2, KLF12, TMEM181, APEH, TOX4, FARS2, ARPP21, SHC2, BCL2, CATSPERQ, PHLDA2, SLC25A30, SERPINA12, LOXL2, EXD3, LOXHD1, NOVA2, KRT12, GNPTAB, MYC, CDH22, CLSTN2, COX7A1, RAB38, PER2, RGS14, JPH1, RHCG, TMEM120B, DAP, LINGO3, KLHL42, DBH, ESYT2, THY1, RAB3GAP1, ZSCAN1, RASGEF1C, GRAMD4, IRS1, MCF2L, PEBP4, MARCHF4, NIT2, ZNF444, ATP11B, AP2A2, SGF29, B3GNT4, TOP1MT, MN1, PPP4C, IMMP2L, TNFSF4, GNG7, PARVB, SPARC, CACNA2D1, TSPAN1, ATP8A2, CTNNA1, FBXO6, PRTG, TLL2, CST9L, FAM234A, SYT5, TBCD, SSH3, STPG3, GPR143, CBX6, GPR12, GDPD5, DPYSL4, RAMP1, TMOD4, SBF1, FAM177B, SLC35F3, MLXIP, PLPP7, PPP4R3A, YPEL4, TOLLIP, SNAP47, DNAAF1, HBM, EPS8L2, PLP2, EVA1C, PRICKLE2, SDE2, FURIN, TMEM117, METRNL, SPATA2L, ZBTB46, TPRG1L, JAKMIP2, ADCY1, EXTL3, TAMALIN, C3orf70, NR2F1, PPP2R5B, RAB40C, SS18L1, PDE4DIP, PRICKLE1, TCEA2, TMEM40, PDYN, HS3ST3B1, KAT6B, KCTD5, MROH6, SLC4A8, SORT1, RPS6KA2, SYP, GCG, GPR20, HS3ST4, ZDHHC1, EIF2AK4, TRAPPC14, PHF12, GABRD, SYTL3, AHCYL1, GPR78, CFAP410, CASZ1, CTSZ, NOTCH1, STX1B, IL1R2, PPP5C, STON2, VOPP1, BRD1, FASTKD3, CRLF1, F2R, NXN, AMZ1, FMOD, PRKAG2, SPIRE2, COTL1, GTF3C1, PGBD5, EIPR1, CPA3, OR6C74, MEGF11, ERICH1, EP400, TTLL5, CPXM2, TPSG1, CDH4, SAP30BP, OR4C46, IRGQ, GSG1L, ALDH2, KCNE4, KCTD2, KIF1A, C11orf24, SYT17, WDFY4, B4GALT2, KSR1, PTDSS2, CLBA1, CHRM3, TK2, RAD54L2, RRM2, ERCC4, TRIM59, NHLRC4, TNS1, SERPINF1, ZNF34, TAF10, DBN1, SERINC5, WNT5A, DRAXIN, DNAH17, LIME1, ALLC, PROX1, TMEM196, WNT10A, STK40, NUMBL, SEMA6C, GPR176, KLHL36, CYRIA, NEIL3, XKR4, SMAD3, LNX1, SLC33A1, FGF11, HADH, ARSI, GRM4, PPM1L, CSRNP2, EML2, GABRG3, WIPF3, C1QTNF2, ARC, ATP1A2, MPV17L2, NPHP4, HAS1, PLXNA1, THRAP3, HDC, FAM20C, ACTA1, FAM3D, CCNH, CNR2, DNAAF5, ADAMTS7, HSP90AB1, PERM1, RALGAPA2, NCOA6, WDR45B, NHSL1, SLC9A4, VSNL1, TTYH2, NR4A2, WNT9A, MANSC1, DIP2C, YEATS2, NADSYN1, RIPOR3, SLC45A1, MYOM2, CHRNA4, BAIAP2L2, GATAD2A, SVOP, PLK2, IKBKE, IQGAP2, MYCBPAP, VAX2, KIF21B, GPRC5B, CASR, MAN1B1, SRRM2, LTO1, VAV3, SNN, B3GNT9, NYAP1, TBC1D22A, CPLX1, ZNF649, CNOT3, COL24A1, GAL3ST2, SAMD10, IZUMO1R, PTPRQ, PLEKHF2, CPNE6, BARX2, RPS7, HECW1, ZIC2, ACVR1B, KCTD17, TIAM1, ALPK3, CAMK1G, GRHL2, TMEM74B, CCDC88B, LCN12, TRIM56, OTOP3, SACK1C, POLR2C, SIDT1, IGF2R, PPM1K, FBXO41, TIMCC, TENT4A, HCN2, TNS3, FGF3, SCGB3A1, OPCML, FBXW5, ACTN4, MXD4, SALL3, IL34, ST8SIA2, SLIT3, GJB5, USP3, KIF5B, AKT2, DUSP7, COQ8A, CHST15, GADD45GIP1, HPS4, IRX6, TPRG1, SPEF2, PIWIL1, BMP7, ATP10B, TCF25, PCDHB7, HLA-DOA, CHST11, SEC22A, SLMAP, IGSF22, PSMA5, NINJ1, DRC1, RFLNA, BRD4, WIZ, HACD3, MTMR1, RARG, NAALAD2, INHBB, WFIKKN2, CTTNBP2, CABLES2, HDAC4, C6orf118, FOXP1, AUH, SLC7A1, PIK3AP1, NUAK1, WDFY2, GUCA2A, GPR119, ELF2, WDR97, ARX, BOC, RAB6B, SHANK1, N4BP3, PTPRB, PRUNE2, RXRB, MAL2, MANEA, NEURL3, CLCN1, HTRA3, PUSL1, CASTOR1, CNGB3, NAV3, DCUN1D1, LONP2, PSMB1, SLC6A13, ANO1, SLC25A47, LONRF1, MAP7D1, TGFBR3, LRPAP1, POU2F1, EPHX4, SDCCAG8, MUC5B, STARD10, PPP2R2C, CLDN1, CFAP61, KCNK3, SYT7, PXDN, CCT6B, BAP1, PNKD, TXNDC11, SLC25A22, LPCAT1, MYORG, SHROOM3, RNF32, REXO1, EBF2, HUNK, SPATA18, DCC, PCNX2, NSMCE2, ZDHHC18, TRPM2, SLC23A2, MYH3, PLG, WDR37, RRAGD, ASGR1, GLIPR2, GOLGA3, LDLR, CBFA2T3, ZNF423, GNAO1, TTYH3, TOX, TK1, GNPTG, NOTCH4, MRGBP, ZBTB7A, CREBL2, PPFIA4, C6orf132, HGSNAT, GFOD1, ZC3H3, PAX7, KCNT1, FLT1, RHOU, DCDC2B, TNFSF10, BATF, CLDN22, ADCY9, TELO2, ZDHHC20, FAM168A, DHX9, LRRC41, NMT1, CUX2, KIFC1, PSMB2, KIF3C, TMEM45A, TMEM88, TBC1D8, TMEM18, BDH2, FLRT2, ST3GAL6, PEX14, MMP3, SIAH1, KCNH4, INO80, NHSL3, WDR27, HIC2, AP3B2, KLHL38, TLCD5, CDC42EP3, PCDHB12, FASN, SOFU1, EPHA10, SELPLG, CHRNE, COL6A6, HLX, TNFRSF1A, ERC2, SLC22A11, CORO7, VSIG8, PAX9, EFCAB12, FHOD3, PRR23C, NOTCH3, MYO15A, PLCL2, IFFO2, DHX58, BDKRB2, ARF3, LRP1, CDH15, MUC21, KRTAP4-8, KIF26A, TREML1, EDN2, PARD3, SUMO3, PASD1, SCOC, CNKSR3, B3GNT2, SLC7A7, CA7, DBNDD1, PITRM1, GNG13, GTF2B, GGT7, SUSD6, RAB11B, ENC1, PHF13, CSRP2, CAPZB, ZNF718, PBX2, AGBL2, SOBP, NDST1, PSMF1, TMEM132E, GJD4, TMEM190, RFX8, WNT8B, PSD, TECTA, NUDCD3, CTSK, RXFP1, SPSB1, ENPP6, DLGAP2, RCBTB2, UNG, ATP1A3, IPO9, ADRA1B, LY6G5C, FMN2, NKX2-3, CHGA, LOXL1, FUT9, NIPSNAP3B, IL5, SALL4, EPHA4, SLC51B, SURF4, GRIP2, UXS1, ELANE, CRYBG2, PRR5L, ZBTB17, EFHD2, COL5A1, UNC5A, FAAP20, PCDH1, CBARP, TCERG1L, KNCN, ZNF513, CDX4, PRSS27, TSPAN12, NXPH3, CPNE4, EXT1, TMEFF2, DNAH10, KCNA4, MAST3, KANSL1, OVCH1, ACAT1, MALL, SLC4A10, GMIP, SYN3, APOC1, ZNF280A, PTPRG, ACAP2, GSDMA, PLEKHA7, SNED1, NPM3, TASOR2, DOCK4, TSHZ3, GALNT8, DEGS2, QTGAL, ALK, WDR11, DNAH7, ZNF514, CDC42EP4, PRKCE, ASB18, IL12RB2, FBN1, WTAP, EEPD1, GJA5, FAAH, CHERP, GIMAP8, FREY1, FOXK2, NLGN1, ST8SIA5, AGRN, WWOX, CDC34, TRIO, SLC25A10, SNX8, CYTH3, CASP4, NFKBIE, TUB, CCDC183, MFF, POLRMT, MACC1, RUBCN, LOX, BNIP3, TNRC18, RAD51AP2, ADAMTSL3, BTD, LRFN2, APC2, LEAP2, FBXL18, ADK, SCAMP4, TNFRSF1B, DNAH2, KCNC1, GPANK1, ZNF7, UNC13A, ESPN, ATP6V0C, FAM53B, ATG5, SPA17, MCM6, SYNJ2, LAD1, SCHIP1, CPEB3, BRAT1, P2RX1, GLP2R, JPH3, NTN1, NELFA, TG, CAPN12, ST3GAL4, MTCL3, MYRIP, CIMIP1, NRM, GREB1L, ACY3, IGLON5, MAPK13, RND1, DLGAP3, ADAMTS8, NPW, SPATA20, FSTL4, MED11, TP53BP1, HDHD2, VPS39, JARID2, TBC1D24, SLC30A3, SOD3, PSD2, VWA5B1, NRIP1, ZNF782, DCHS1, MAP3K14, KIF2B, GPR158, LMF1, CPNE2, DLEU7, SCAP, FABP3, DUSP14, AKAP8L, TMPRSS9, NSG2, AP5Z1, CHCHD6, GSK3A, LRRC14, THBS2, GRK5, MYL5, FSD1, CBLN2, ZDHHC22, FSCN1, CCDC149, DCUN1D2, DIS3L2, CCDC136, PHETA1, PURA, GNA12, SYT16, LGI4, USP2, SMAD7, KCNK5, MCOLN3, DLL4, OLR1, DOCK1, BOK, KLHL31, GNAI2, EXTL1, AP1S1, TSPYL2, PLXNA2, PCDHB3, HTT, TEKTL1, ORMDL3, LSAMP, KHSRP, CCND2, CCDC9B, KRT19, ATP6V0D2, TRIAP1, NAXD, KIRREL1, CILP2, SEMA3F, SND1, MYL11, ANKRD46, GMDS, C8orf34, CABIN1, TRAF1, KCNIP3, TRIM15, ARVCF, KIAA0513, GPI, FZD4, NRN1, VWA7, RTN4RL1, MCF2, RAD21, ENPP5, ELOVL4, DRC5, FNDC5, LMF2, FAT1, SSTR3, ZNF598, SRF, RNF157, C19orf38, TET3, FLOT1, CD248, ADGRA1, INPP5A, EMILIN3, HIPK4, UBE2E2, BCL3, CCL17, TMEM266, NFIX, SLC5A5, GPC4, BMP6, VEZF1, OXT, SH3PXD2A, ZCCHC14, ACSS1, FOXK1, CHCHD3, MYH9, CNOT12, NXNL2, IPO5, TMEM63B, TAF4, R3HDM4, UCP2, TEAD1, ADGRG5, CNTN2, IDO2, CACNG3, TMEM132D, CLPTM1L, KLHL25, ZNF716, MYH10, DHRS4L2, TBC1D9, B4GALNT4, AXIN2, BRICD5, NTMT2, ZGLP1, NAB1, JADE2, HSPA12B, MECOM, GALR1, COX6C, RIMS4, TTBK1, HS6ST1, KIDINS220, NAB2, UGT8, COL23A1, ADCK2, ZFYVE21, HSBP1L1, GARIN5B, PDSS2, ATF6, SLC17A9, MRTFA, ANKUB1, NKX1-2, BCL10, ITK, PROSER3, NACC1, STUM, CHRNA2, C5AR1, PRKCA, B4GALT3, ADCK5, HHIP, MAP7, MINDY3, UBL4A, HOXA3, MPPED1, GLI2, ZDHHC24, MRM3, NACC2, LPAR3, SART1, RBFOX3, PDCD1LG2, ARHGAP33, PER1, PF4, SH2D3A, KLF7, ARIH1, ANKRD10, EOGT, DNER, IRX1, GANC, GNAT2, TMC2, C1orf21, KLB, OGFRL1, C2CD4C, B3GLCT, ADAR, ANKRD11, DOCK3, MAP2, GIGYF1, CLPB, ZBTB48, NSRP1, LY6G6C, ZC4H2, EPPK1, SBK1, POLR2E, ARMC3, ZHX2, LDLRAD3, C11orf91, HAO1, CARS2, NKAIN2, MAST1, MTSS2, GOLGA7B, OSR1, PHF19, TNIP3, CBFA2T2, ATG2A, ITGB7, NDUFB10, ARHGEF17, SLAIN2, EPS15, ILDR2, GRIK5, RIN2, RORA, VAMP2, ENO2, SERPINB13, SELENOM, ZC3H12A, ZIC3, FITM2, SLC7A5, RTN4RL2, F10, SCGB2A1, DYNC1H1, ROR2, PACSIN1, CXXC5, LSM7, STK32C, TMEM240, CNTNAP5, C5orf46, ANGPT1, ANK1, FOS, SGCB, OPRD1, THSD7B, PLA2G4A, GPR37L1, NTM, SLC5A8, NKD2, GPSM3, NTHL1, PRKCZ, TECPR1, ANKS3, SFXN1, AVPR2, KATNIP, WHAMM, EEFSEC, OSBPL10, RCOR2, CACNB1, ZNF267, TPP1, BNC2, LHFPL4, SATB2, MS4A8, TARS3, CDON, HOXB2, RPAP1, CHD6, SDR16C5, SLC9A1, MXI1, ABCC8, MED12, PALD1, SLC47A1, TBC1D16, DARS1, SLAMF8, RAPGEF5, TCAP, SNX29, SLC45A3, NPTX1, NOTUM, RADIL, CFAP299, ANKFY1, CFAP251, CFAP77, EBF3, FCER1G, SECISBP2L, ATP10A, SCRT2, SIT1, BRF1, TBR1, HECTD4, GALNT12, DHX8, PITPNM2, ADGRA2, EMSY, KCNF1, MYT1L, ATP6V1B2, SLC17A7, TAS1R3, OPHN1, LZTS1, SUGP1, CAMKMT, RPP21, AGO1, TRIM27, DISP3, TRPM1, E2F7, MGAT3, TCEAL7, CALCOCO2, FAM180B, NEDD9, SULT4A1, VAC14, MAP1B, RETREG1, TOP3B, PNOC, KIF3B, KIAA1614, RAPGEFL1, KCNJ10, FARP1, DPYSL2, SLC7A11, CACNG8, PIP5K1C, MAP2K2, INSYN1, TRMU, KLHL30, ZNF589, IGSF21, KLHDC4, TM4SF4, KDM4A, MED9, RAI1, RASAL1, CLSTN3, AFF4, DCPS, ANK2, PLXND1, TDO2, TEKT5, CDH8, LRRN1, KIAA0825, PRRC2A, DAPK1, ZDHHC8, ITGA2B, ACTA2, C3AR1, NPFF, ANKRD33B, RNF114, TMCC2, DEFB135, RASL10B, ABCC2, NUDT15, DNAJB6, BCL2L2, ABCC3, AHDC1, KLHL3, LSM2, ACSS3, DCAF5, EFNA5, FUBP1, SEMA3C, FBXO10, MRAP2, REST, PIRT, HPCAL4, ODAM, SLC6A19, ELOVL3, CYP26C1, AACS, SLC44A4, ZNF697, ADARB2, ELFN1, USP35, PLEKHG3, ESYT3, RNPEPL1, SYNGR1, USP43, PRKG1, HAUS5, PASK, SLC41A1, SNRPE, MSTN, CYP4F22, DRC2, JMJD6, BRSK2, CA4, PBX1, KDM4B, BEST4, SLC9A3, CHRNA7, TIMM44, WNT9B, SPG7, GLIS2, NFATC4, NAV1, GRAMD2A, NTNG2, CNBD1, RGL1, MACROD1, VIPR2, CORO1C, IQSEC1, TMEM198, BRAF, KCNE5, GALNT9, HERC2, TBC1D4, FAM163A, ARHGAP23, PDXK, SMPD3, B3GALT4, TADA1, ARL4D, TIPE3, ADAP1, AHNAK, OPLAH, SPTBN5, SPSB3, DCTN6, FN3K, PFKFB3, GAK, FAM170B, TIMM22, ARHGEF15, NR2C2, NEK7, ZBTB7B, GPD1L, GALNTL6, MB21D2, PANK4, SUSD4, RAB11FIP4, LRRC73, EGR1, FZR1, NUP93, SHC3, COL26A1, SDAD1, SSU72, RBM5, SLC12A7, DUSP26, MGMT, CLEC1A, DYNC2I2, NFE2L1, ESRRB, AMOTL1, GRK7, TRAK1, CLK4, JAG1, SIPA1L3, PSMC3, NDUFAF6, PTPRE, ITPR3, SLC38A10, CCDC198, RHOF, ADAM11, TTC7B, DEFB124, CYFIP1, CALHM1, CIT, ZNF787, WFDC1, CLN5, SLF1, MAPDA, GP9, SERPINA3, BUB1, MAML1, ARID5A, CHRNA9, RFTN1, ERI1, PINX1, CFAP45, PRPF19, ADGRB1, ANKRD44
